Paper: PMC6541347
Source: Rummagene, which extracts columns of genes from supplementary tables. Genes are given as human symbols even where the study used another organism, and not in the table's order.

Column: pone.0216898.s004.xls-Sheet1-Gene
Caption: EBV-negative DOHH-2 subclones showing the top-1000 differentially expressed genes reflected their deregulation (S1 and **S2**)  Comparative expression profiling data showing the top-1000 overexpressed genes in EBV-positive DOHH-2 cells.(XLS)  Click here for additional data file
Genes (579): AAK1, ABCA6, ABCG1, ACCS, ACKR3, ACO1, ACSS1, ADA, ADARB1, ADCY7, ADCY9, ADGRG5, ADM, AGK, AGMAT, AGPS, AHNAK, AICDA, AKAP12, ALDH1A1, ANKRD12, ANKRD37, ANKRD6, ANXA2, ANXA5, ANXA6, AP4S1, APCDD1, APOD, APOL3, ARHGAP18, ARHGAP24, ARHGAP31, ARHGEF3, ARID3B, ARK2C, ARL4C, ARL5B, ART5, ASAH2B, ASS1, ATL3, ATP4A, ATP6V0A1, ATP8B2, ATPAF1, ATXN1, BATF, BBOX1, BCL2A1, BEND5, BHLHE40, BHLHE41, BIK, BIVM, BLVRA, BMAL2, BMP2K, BMP8B, BNIP3, BTG1, BTN3A3, C12orf42, C1GALT1, C1orf216, CALHM6, CAMK1, CAMK4, CANX, CAPN2, CARD16, CASP1, CASP4, CAV1, CCL17, CCL22, CCL4, CCL5, CCND2, CCR1, CCR2, CCR6, CCR7, CD1D, CD274, CD44, CD48, CD58, CD69, CD82, CD84, CDC42EP3, CDC42EP5, CEBPD, CELF2, CEP290, CERS6, CFAP96, CFLAR, CGREF1, CHST11, CHST2, CIBAR1, CLC, CLEC2B, CLMN, CMPK2, CNRIP1, COBL, COL1A1, COL24A1, COL27A1, CPS1, CREB3L2, CRIP1, CSGALNACT1, CSNK1G1, CTSB, CTSO, CXCL10, CXCL8, CXCL9, CYB561, CYB5D1, CYBRD1, CYFIP1, CYSLTR1, DCTD, DDX60, DENND11, DHRS9, DLG5, DNAJA4, DNMT3A, DOK7, DSE, DTX3L, DUSP2, DUSP5, DUSP6, DYNLT3, EBI3, EGR1, EGR2, EGR3, EIF2AK2, ELAPOR1, ELL2, EMILIN2, ENTPD1, ENTPD7, EPSTI1, ERLIN2, ETNK1, FAHD1, FAM13A, FAM171B, FAM221A, FAM50B, FAR2, FAS, FBXO6, FCER2, FCRL5, FER, FHL1, FJX1, FMNL2, FOXC1, FOXD1, FOXP2, FUCA2, GALE, GALM, GALNT10, GALNT11, GAPT, GAS7, GBP1, GBP4, GCLC, GDAP1, GDPD5, GIMAP2, GIMAP4, GIMAP6, GIMAP7, GIMAP8, GLMP, GNG8, GNPDA1, GNPDA2, GOLM1, GPER1, GPM6A, GPR155, GPR183, GPR63, GPX7, GRAMD1B, GRK5, GSAP, GSPT2, GTF3C6, H1-0, H3C6, HACD4, HAPLN1, HCAR3, HEG1, HENMT1, HERC5, HERC6, HES1, HEY1, HILPDA, HIP1, HIPK2, HIVEP3, HK2, HLX, HMOX1, HOMER1, HOMER2, HOPX, HPDL, HS3ST1, HSP90B1, HSPA4L, HTATIP2, IER3, IFI27, IFI35, IFI44, IFI44L, IFI6, IFIH1, IFIT1, IFIT2, IFIT3, IFIT5, IFITM1, IFITM2, IFITM3, IFT56, IGFBP2, IL13RA1, IL15, IL15RA, IL2RA, IL2RG, IL4I1, IL6R, IMPACT, INA, INPP1, IPCEF1, IRF2BP2, IRF4, IRF7, ISG15, ITGA6, ITGB2, ITPRIPL2, IVD, JAG1, JAKMIP1, JAM3, JUN, KCNS3, KCTD12, KDM5B, KIAA1549, KISS1R, KLF2, KLF7, KLHL4, L1CAM, LAMP3, LAMP5, LATS2, LCP2, LDLRAP1, LGALS1, LGALS3, LGALS3BP, LGALS8, LHX2, LPGAT1, LRRC32, LRRK2, LXN, LYZ, MACC1, MAFF, MAGT1, MAML2, MAP3K13, MAP3K5, MARCKS, MARVELD1, MBP, MCAM, MCC, MCTP1, MEST, MINPP1, MLKL, MLLT3, MMP7, MNDA, MOV10, MOXD1, MPPED2, MREG, MS4A4A, MX1, MX2, MXRA7, MYADM, MYEF2, MYLIP, MYO1F, MYO6, N4BP2L2, NACC2, NAP1L5, NAV1, NCKAP1, NEK6, NETO2, NEXMIF, NEXN, NFIC, NFU1, NIPAL2, NIPSNAP3B, NLGN4Y, NLRP7, NMU, NOTCH2, NR2F2, NR4A2, NRCAM, NRROS, NSUN7, NUDT16, NUDT19, NUP62CL, OAS1, OAS2, OAS3, OASL, ODF2L, OPTN, P2RY10, P4HA1, P4HA2, PAM, PAQR7, PARP12, PARP14, PARP15, PARP9, PARVB, PCBD1, PCCA, PDE3B, PDE4B, PDIA5, PECR, PEX7, PFKFB2, PFKFB4, PHACTR1, PHACTR2, PIK3R6, PIP5K1B, PLAC8, PLAGL1, PLAUR, PLEKHA2, PLPP5, PLSCR1, PLXDC1, PLXNC1, PNPLA4, PODXL, POFUT4, POGLUT3, PRDM1, PRDM13, PREX1, PRKCB, PROSER2, PRTFDC1, PSMB9, PTGER4, PTP4A3, PTPN2, PTPN6, PTPRF, PTPRK, PXDC1, PYHIN1, QKI, RAB20, RAB31, RAB39B, RASA3, RASSF4, RBM43, RBM47, RBMS3, RCN1, RDX, RHOB, RHOBTB3, RIF1, RIGI, RIMS1, RNF11, RNF125, RNF175, RNF213, ROR1, RORA, RPP25, RSAD2, RTP4, RXRA, S100A11, S100A4, S1PR1, SACK1H, SACS, SAMD12, SAMD9, SAMD9L, SAMHD1, SCARB2, SCN3A, SDC1, SDK2, SEMA4C, SEMA7A, SERPINH1, SGPP2, SH3BP2, SH3RF1, SHISA8, SIDT1, SIKE1, SIX4, SKI, SLAMF1, SLAMF7, SLC16A3, SLC19A2, SLC25A29, SLC2A3, SLC35A3, SLC35G2, SLC6A8, SLFN11, SLFN5, SMCHD1, SNX24, SNX9, SOAT1, SOCS2, SP100, SP140, SPAG16, SPAG6, SPINT2, SPIRE1, SPRED1, SRGN, SSPN, ST8SIA4, STAT1, STEAP1, STMN3, STX11, STX6, SUV39H2, SYNJ2, SYNJ2BP, SYNPO, TACC1, TAF9B, TBC1D9, TEAD3, TEAD4, TENT2, TENT5C, TESC, TEX30, TFCP2, TGFB2, THSD7A, TLE1, TLR2, TLR4, TMEM255A, TMEM45A, TMEM52B, TMLHE, TNFAIP3, TNFRSF13B, TNFRSF18, TNFRSF1B, TNFSF13B, TNNT1, TNS3, TP53I3, TPP2, TRAF3IP3, TRDMT1, TRIM2, TRIM6, TRPV2, TSHR, TSPAN12, TUBB2B, UBE2L6, UMODL1, UPP1, USP18, UST, UTRN, VANGL2, VASH2, VCAM1, VIM, VIRMA, VLDLR, VNN1, VPS37B, VSIR, WDR35, WNT5A, WSB2, XAF1, YOD1, ZBTB32, ZC3HAV1, ZC3HAV1L, ZDHHC8, ZFP82, ZKSCAN7, ZMYND11, ZNF140, ZNF227, ZNF264, ZNF280D, ZNF286A, ZNF304, ZNF32, ZNF462, ZNF502, ZNF518B, ZNF544, ZNF548, ZNF551, ZNF571, ZNF606, ZNF618, ZNF626, ZNF630, ZNF711, ZNF777, ZNF783, ZSCAN12, ZSCAN26, ZSWIM6, ZXDA, ZXDB

Column: pone.0216898.s003.xls-Sheet1-Gene
Caption: EBV-positive and EBV-negative DOHH-2 subclones showing the top-1000 differentially expressed genes reflected their deregulation (**S1**)  Comparative expression profiling data showing the top-1000 overexpressed genes in EBV-negative DOHH-2 cells.(XLS)  Click here for additional data file
Genes (521): ABAT, ABCF2, ABHD5, ABHD8, ABLIM2, ACP6, ACVR1, ACVR2A, ACY3, ADAM22, ADAM28, AEBP1, AFF2, AHI1, AHRR, AIF1, AIG1, AIM2, AKAP19, ALDH2, ALDH5A1, AMN, ANGPTL6, ANK1, ANK2, ANK3, ANKH, ANKMY2, ANXA2R, APLP2, APOLD1, APPL2, ARHGAP5, ARHGEF12, ARHGEF37, ARL15, ASAP3, ASB2, ASPH, ATF5, ATP10D, ATP9A, B3GALT4, B3GLCT, B4GALT6, BACH2, BAIAP2L1, BBOF1, BBS12, BBS9, BCAP29, BCAR3, BCL6, BCR, BICD1, BICDL1, BPHL, BTNL9, C1orf162, C1orf53, C21orf58, C3orf52, CA6, CACNG5, CADPS, CAMK1, CCDC122, CCDC136, CCDC85A, CCDC92, CCDC9B, CCND3, CCNYL1, CD72, CD79B, CDC25B, CEBPB, CEP112, CEP126, CEP78, CFAP251, CFAP44, CFAP58, CFL2, CHAC1, CHI3L2, CKAP2, CLCN4, CLDN3, CLEC4M, CNOT6L, COBLL1, COL4A3, COL4A4, COL5A1, COXFA4L2, CPD, CPEB3, CREB5, CRHBP, CROT, CSF2RB, CSK, CSRNP3, CTBP2, CTH, CTTN, CXCR5, CYP2E1, CYP39A1, DCTN3, DEF8, DENND1B, DIP2C, DLG2, DNAJC6, DORIP1, DPYD, DPYSL2, DPYSL5, DRC10, DTNBP1, DYNC2H1, ECI2, EEPD1, EFNB2, EIF5A2, ELAPOR2, ELL3, EML6, ENPP3, ENPP5, EPB41L5, EPHA1, EVL, EXD3, EXOG, FAM149A, FAM167A, FAM229B, FAM76A, FANCA, FBXL5, FBXO11, FBXO15, FBXO25, FCHO2, FGD4, FGD6, FGF9, FGFR4, FHOD3, FMN2, FNBP1L, FRAT1, FYN, GAB1, GABRB2, GALNT12, GAREM1, GASK1B, GCHFR, GCLM, GFOD1, GH1, GKAP1, GLCCI1, GLCE, GMDS, GNAL, GNAZ, GNB5, GNG11, GNG7, GPLD1, GPR85, GPSM2, GRAMD1C, GRAMD2B, GRAP, GRAPL, GRHL1, GRK3, GSTA4, GTSF1L, GYPC, HABP4, HCFC2, HCST, HECTD2, HERC3, HEY2, HGSNAT, HINT3, HLA-DMA, HMCES, HOXA1, HOXA3, HOXA5, HOXB7, HOXD9, HPS4, HRK, HTR3A, HUNK, ICAM4, ID2, IFI30, IFT22, IGIP, IL11RA, IL18, IL4R, ILDR2, IQUB, ITGAL, ITPKB, JAKMIP3, KANK1, KANK2, KATNAL2, KCNK12, KCP, KIAA1217, KIAA1549L, KIF16B, KIF5C, KIZ, KLF12, KLHL5, KLRC3, KRT4, LACC1, LCK, LDLRAD4, LEF1, LHPP, LILRA2, LILRB1, LOC728392, LOXL2, LPP, LRRC1, LRRC23, LY9, LYPD6B, LZTS1, MACF1, MAD1L1, MAML3, MAP3K20, MAP3K9, MAP4K2, MAP9, MAPK10, MARK1, MAST2, MB, MDM4, MEGF11, MEIS1, MFHAS1, MGAT3, MGAT4A, MICAL3, MOCS2, MORC4, MTCL1, MTHFD2L, MXD3, MYBL1, MYBPC2, MYO1G, MYO5A, MYO9A, NAB1, NADK2, NANOS1, NAV3, NBEA, NCALD, NCF4, NCOR2, NDFIP2, NEDD4, NFATC2, NFIA, NFIB, NFYA, NFYB, NHSL1, NIPAL3, NKX6-3, NLK, NLRP1, NLRP11, NLRP4, NOL4, NPL, NPPA, NRGN, NTF3, NUDT7, NXN, NYNRIN, OR8D2, OSBPL3, OTUD1, PABPC1L, PAG1, PAIP2B, PAWR, PBX4, PCDH7, PCK1, PDE8A, PDGFD, PEG10, PHF21A, PHYH, PHYHD1, PIK3C2B, PIK3CG, PKHD1L1, PKP4, PLCXD2, PLS1, POU2AF1, PPARA, PPM1E, PPM1L, PPP1R15A, PPP1R3E, PPP2R3B, PPP3CA, PRKAR2B, PRKCA, PRKD3, PRMT2, PROX1, PRSS16, PRUNE2, PSD2, PSIP1, PSRC1, PTK2, PURG, PUS10, PVRIG, RAB3IP, RADX, RAG1, RAG2, RALGPS1, RAMP1, RAP1GAP2, RAPGEF2, RAPGEF3, RAPGEF5, RBFOX2, RBM38, RCAN3, RECK, RFTN1, RGCC, RGS1, RGS13, RGS2, RGS9, RHCE, RHOU, RIMS2, RIMS3, RNF19B, RNFT2, RPL39L, RPP25L, RTN2, RUNX1T1, SAMD12, SAMD5, SANBR, SATB1, SCAF4, SEC61A2, SEC62, SEL1L3, SEMA4A, SERINC2, SERPINI1, SESTD1, SETD7, SFMBT1, SGCB, SGCE, SGSM1, SHCBP1L, SIRPB2, SLC16A4, SLC23A2, SLC25A24, SLC25A27, SLC25A37, SLC2A5, SLC30A4, SLC38A3, SLC49A4, SLC60A1, SLC6A16, SLC8A1, SLCO3A1, SMARCB1, SNED1, SNTB1, SNX16, SNX30, SOBP, SORD, SORL1, SORT1, SOX9, SPATA7, SPMIP6, SPTBN1, SSTR3, SSUH2, STAG3, STAT5B, STIM2, STRIP2, STXBP1, STXBP5, SUGCT, SUPT3H, SYBU, SYCE1L, SYNE1, SYNE2, SYT11, SYT17, TAFA1, TANC2, TAS1R1, TBL1Y, TBX1, TCEANC, TCF3, TCF7L2, TCL1A, TDRKH, TEX9, TFEC, TLE4, TLN2, TM7SF3, TMC8, TMEM170B, TMEM178A, TMEM237, TMEM63C, TMEM71, TMOD2, TMPRSS15, TMTC2, TNFSF8, TNIK, TNRC6C, TOX, TP53BP2, TPM1, TPPP, TRIB2, TRIM9, TRNP1, TRPC1, TRPC6, TSC22D1, TSGA10, TSPAN13, TTC8, TTC9, TTLL3, TXNDC9, UBASH3B, UBXN10, UGT8, USP2, USP27X, USP31, USP53, VAV3, VDR, VPREB1, VPS13A, VPS37D, WASF3, WDR19, WDR37, WDR76, WIPI1, XPR1, YARS1, YME1L1, YPEL3, ZBED11, ZBTB10, ZBTB3, ZDHHC2, ZDHHC23, ZFAND4, ZFP36L1, ZFP36L2, ZMAT1, ZNF331, ZNF385B, ZNF44, ZNF546, ZNF585A, ZNF589, ZNF608, ZNF831
